Gene lists read by software from the paper's tables and supplementary files (Rummagene). Names were converted to human gene symbols, whatever the organism studied; row order is not kept.

Genes (8): ATR BRCA1 ERCC4 FANCA FANCB FANCM PALB2 RECQL
Column: v1.xml-TABLE_1-HRRGene

Genes (8): CHD4 ERCC6 KMT2C KMT2D MSH6 RAD51D RINT1 XPC
Column: v1.xml-TABLE_1-OtherDDRGene

Paper: PMC8585585
